Paper: PMC12483596
Gene lists read by software from the paper's tables and supplementary files (Rummagene). Names were converted to human gene symbols, whatever the organism studied; row order is not kept.

Column: main.nxml-Table_2-Mutation
Genes (21): ASXL1, CBL, DNMT3A, ETV6, EZH2, IDH1, IDH2, JAK2, KIT, MPL, NPM1, NRAS, PHF6, RUNX1, SETBP1, SF3B1, SRSF2, TET2, TP53, U2AF1, ZRSR2
